Paper: PMC10165782 (part 1 of 3)
Gene lists read by software from the paper's tables and supplementary files (Rummagene). Names were converted to human gene symbols, whatever the organism studied; row order is not kept.

Column: 40164_2023_402_MOESM7_ESM.csv--Unnamed_0
Caption: of monocytes and macrophages at baseline and progression, we extracted and clustered these cells (1**7**)  Additional file 7: Table S7. All the marker genes of the 15 clusters in monocytes/macrophages
Genes (1486): AAK1 ABCC3 ABHD17A ABHD3 ABHD5 ABI1 ABI3 ABLIM1 ABRACL ACAA1 ACAP1 ACOX1 ACRBP ACSL6 ACTN1 ACTR3 ACTR6 ADA ADA2 ADAM15 ADAM17 ADAM28 ADAP2 ADAR ADCY7 ADD3 ADGRE1 ADGRE2 ADGRE5 ADGRG1 ADISSP ADK ADSS2 AFF3 AGFG1 AGL AGPAT3 AGTPBP1 AIF1 AKAP11 AKAP19 AKNA ALDH16A1 ALDH3B1 ALOX5AP AMD1 AMPD2 ANAPC5 ANK3 ANKH ANKLE2 ANKRD12 ANKRD13D ANKRD28 ANKRD36C ANXA1 ANXA2R ANXA4 ANXA6 AP1M1 AP2A1 AP3M2 AP5B1 APAF1 APC APH1B APMAP APOBEC3A APOBEC3C APOBEC3G APOL6 APPL1 AQP3 ARAP1 ARAP2 ARGLU1 ARHGAP1 ARHGAP15 ARHGAP18 ARHGAP24 ARHGAP27 ARHGAP30 ARHGAP5 ARHGEF1 ARHGEF11 ARHGEF18 ARHGEF3 ARID1B ARID4B ARID5B ARL4C ARL6IP1 ARL6IP5 ARPC5L ARPIN ARRB1 ARRDC3 ASAH1 ATAD1 ATF5 ATF7IP2 ATG3 ATM ATOSA ATOSB ATP1A1 ATP1B3 ATP2A3 ATP2B1 ATP2B4 ATP6V1A ATP8B2 ATRX ATXN7 AVL9 BACH2 BANF1 BANK1 BASP1 BATF3 BAZ2B BBLN BCAP31 BCAS4 BCL11A BCL11B BCL2 BCL2A1 BCL7A BCL9L BEX3 BICD2 BID BIN1 BIN2 BIRC3 BLK BLNK BLOC1S2 BLVRA BMP2K BRD10 BRI3BP BST1 BTK BTLA BTN3A2 BUB3 C11orf21 C12orf57 C12orf75 C16orf54 C1orf162 C1orf21 C1orf56 C2CD5 C3AR1 C5AR1 C5AR2 C9orf78 CACUL1 CACYBP CALHM2 CALHM6 CALM1 CALM3 CALML4 CALR CAMK1 CAMK2D CAMK4 CAPG CASK CASP3 CASP5 CASP8AP2 CAT CAVIN2 CBL CBLB CBX7 CCDC107 CCDC12 CCDC167 CCDC32 CCDC50 CCDC66 CCDC88A CCDC88B CCDC88C CCDC91 CCL14 CCL3 CCL3L1 CCL4 CCL4L2 CCL5 CCND2 CCND3 CCNY CCR1 CCR2 CCR6 CCR7 CCSER2 CCT5 CD14 CD151 CD160 CD163 CD19 CD2 CD22 CD226 CD24 CD247 CD27 CD28 CD300A CD300LF CD320 CD36 CD37 CD3D CD3E CD3G CD4 CD40 CD40LG CD47 CD5 CD52 CD59 CD6 CD68 CD69 CD7 CD72 CD74 CD79A CD79B CD81 CD83 CD84 CD8A CD8B CD9 CD96 CD99 CDA CDC14A CDC25B CDC42SE2 CDCA7L CDH23 CDK13 CDK2AP1 CDK6 CDKN1A CDKN1C CEACAM3 CEBPA CEBPB CEP57 CEP78 CEPT1 CERK CERS2 CES1 CFAP97 CFD CHCHD10 CHD3 CHD7 CHST12 CHST15 CHST2 CIITA CIRBP CITED4 CKAP4 CKB CKS1B CLEC10A CLEC2B CLEC2D CLEC4F CLEC5A CLIC3 CLU CMC1 CMIP CMPK1 CMPK2 CMTM5 CMTM6 CNDP2 CNIH4 CNOT6L CNR2 CNST CNTRL COBLL1 COL19A1 CORO1B COTL1 COX17 COX6C COXFA4 CPEB4 CPVL CR1 CR2 CREB5 CRIP1 CRISPLD2 CRTAP CSF1R CSF3R CSK CSNK1G2 CST7 CSTA CSTB CTBP2 CTDSP2 CTSA CTSC CTSD CTSL CTSW CX3CR1 CXCL16 CXCL8 CXCR4 CXXC5 CYB561A3 CYFIP1 CYFIP2 CYLD CYP1B1 CYP51A1 CYRIA CYTH4 CYTIP DAB2 DAXX DCAF10 DDIT4 DDX24 DDX39B DDX3X DDX3Y DDX6 DDX60 DDX60L DEDD2 DENND2D DENND5A DGAT1 DGKA DGKD DICER1 DIS3 DNAJC10 DOCK2 DOCK5 DOK2 DR1 DRAP1 DSTN DTX3L DUSP2 DUSP21 DUSP3 DUSP5 DUSP6 DUSP7 DYNC1H1 DYNLL2 DYRK2 DYSF EAF2 EBF1 EEIG1 EGR1 EGR2 EHBP1L1 EIF1AY EIF2AK1 EIF2AK2 EIF2D EIF4E3 ELK4 EMB EML4 ENDOD1 ENKUR ENTPD1 EOMES EP300 EPB41 EPB41L3 EPC1 EPS8 EPSTI1 ERAP2 ERGIC1 ERGIC2 ERN1 ESRRA ETNK1 ETS1 EVI2A EVI2B EVL EXOC5 EZR F13A1 F2R F5 FAM107B FAM110A FAM117A FAM117B FAM217B FAM32A FAM89B FAM91A1 FAR1 FBP1 FBXL5 FCER1G FCER2 FCGR2B FCGR3A FCHSD2 FCMR FCRL1 FCRL2 FCRL5 FCRL6 FCRLA FERMT3 FGD2 FGFBP2 FHL1 FKBP11 FLT3LG FMNL2 FNIP2 FOSB FOSL2 FOXO1 FOXP1 FPR1 FPR2 FYN FZD1 G0S2 G3BP1 GALT GASK1B GATA3 GBP1 GBP2 GBP4 GBP5 GCA GCC2 GCH1 GCLM GDI2 GGA2 GIMAP2 GIMAP5 GIMAP6 GIMAP7 GLS GNA13 GNB4 GNB5 GNG11 GNG2 GNG7 GNL3 GNL3L GNLY GOLGA4 GOLGA8A GOLGA8B GON4L GP1BB GP9 GPAT3 GPBAR1 GPR155 GPR171 GPR174 GPR183 GPR65 GPRIN3 GRAP2 GRK3 GRK6 GTF3A GUCD1 GYPC GZMA GZMB GZMH GZMK GZMM H1-3 H1-4 H2AC6 H4C3 HACD4 HAGH HBEGF HCK HCST HDAC1 HDAC5 HDAC7 HEBP2 HECA HEG1 HELB HELZ2 HERC5 HES4 HEXB HHEX HINT1 HIPK2 HIVEP2 HK1 HK3 HLA-DMA HLA-DMB HLA-DOA HLA-DOB HLA-DPA1 HLA-DPB1 HLA-DQA1 HLA-DQB1 HLA-DRA HLA-DRB1 HLA-DRB5 HMGB2 HMGN1 HMOX1 HNRNPA1 HNRNPH1 HNRNPUL1 HOPX HP HRH2 HSP90AB1 HSPA8 HSPB1 HSPE1 HSPH1 HVCN1 HYCC1 ICAM2 ICAM4 ID2 IDH1 IDH2 IER3 IER5 IFI16 IFI30 IFI35 IFI44 IFI44L IFI6 IFIH1 IFIT1 IFIT2 IFIT3 IFITM1 IFITM2 IFITM3 IFNAR2 IFT25 IGFLR1 IGSF6 IKZF1 IKZF3 IL10RB IL13RA1 IL17RA IL1B IL21R IL27RA IL2RB IL2RG IL32 IL4R IL6ST IL7R INPP4B INSIG1 IPCEF1 IPO7 IRAG2 IRF2BP2 IRF7 IRS2 ISG15 ISG20 ISG20L2 ITGA2B ITGA4 ITGA6 ITGAL ITGAM ITGAX ITGB1 ITGB3 ITGB7 ITK ITM2A ITPR1 ITPRIPL2 ITSN2 IVNS1ABP JCHAIN JPT1 JUN KANSL1 KAT6B KBTBD11 KCNK6 KCTD12 KDM1B KDM2B KDM5D KHSRP KIAA0040 KIF2A KLF11 KLF12 KLF2 KLF3 KLF4 KLHL42 KLRB1 KLRD1 KLRG1 KLRK1 KMT2A KPNA5 KRAS KRT10 L1TD1 LAIR2 LAP3 LAT LBH LBR LCK LCP2 LDHB LDLRAP1 LEF1 LEPROTL1 LFNG LGALS2 LGALS9 LILRA1 LILRA5 LILRB1 LILRB2 LILRB4 LIMD1 LIME1 LIMS1 LIPA LITAF LMAN1 LMNA LMNB1 LMO2 LNPEP LPCAT1 LPCAT2 LPIN2 LPP LRBA LRP1 LRRC25 LRRC58 LRRK2 LSM6 LSP1 LST1 LTB LTB4R LY6E LY9 LYAR LYL1 LYN LYPD2 LYST M6PR MACF1 MAF MAF1 MAFB MAL MAML2 MAN1A2 MAP2K3 MAP2K6 MAP3K3 MAP3K5 MAP3K7CL MAP3K8 MAPK14 MAPKAPK2 MAPKAPK3 MAPKAPK5 MAPRE2 MARCHF1 MARCHF2 MARCHF9 MARCKS MARCKSL1 MARCO MAST3 MAST4 MATK MAX MBD2 MBD4 MBP MCEMP1 MCUR1 MDFIC MDM4 ME2 MEF2C MEGF9 METRNL METTL9 MFHAS1 MFSD1 MFSD12 MGAT4A MGLL MGST1 MICAL1 MICAL2 MICAL3 MICOS13 MIDN MIF MKLN1 MLLT3 MLLT6 MMD MMGT1 MOB1A MOSPD2 MPC1 MPHOSPH9 MPIG6B MPRIP MRFAP1L1 MRPS33 MRPS35 MS4A1 MS4A4A MS4A7 MSI2 MSR1 MSRB1 MT-ATP8 MT-ND6 MT2A MTARC1 MTHFD2 MTHFR MTHFS MTPN MTRFR MTSS1 MTURN MVP MX1 MX2 MXD1 MXD4 MYBL1 MYC MYD88 MYH9 MYL12A MYL9 MYO1G MYO9B MYOF MZB1 MZT2A NAAA NAGA NAIP NAMPT NAP1L1 NAP1L4 NBPF14 NCF1 NCK2 NCOA4 NCOR2 NECAP2 NEDD9 NEURL1 NEXN NFATC1 NFATC2 NFE2 NFIA NFIC NFKBIZ NGFR NHERF1 NIBAN3 NINJ1 NKG7 NKTR NLRC3 NLRC5 NLRP12 NME1 NOC2L NOP53 NOP58 NOSIP NPC2 NPM1 NR2C2 NR4A1 NRGN NSD3 NSL1 NSMF NT5DC1 NUB1 NUCB2 NUCKS1 OAS1 OAS2 OAS3 OASL OAZ2 OCIAD2 ODC1 ODF2L OFD1 OGA OGDH OGFRL1 OPTN ORAI2 OSBPL10 OTULINL OXNAD1 OXR1 OXSR1 P2RX1 P2RX5 P2RY10 P2RY8 PABPC4 PADI4 PAFAH1B2 PAG1 PALM2AKAP2 PAPSS2 PARP1 PARP11 PARP12 PARP14 PARP15 PARP8 PARP9 PATJ PATL2 PAWR PAX5 PAXX PBXIP1 PCDH9 PCGF5 PCNX1 PCSK7 PDCD4 PDCD6IP PDCL3 PDE4D PDE7A PDIA6 PDK4 PDLIM1 PDLIM5 PDS5B PEA15 PEBP1 PECAM1 PEX26 PF4 PF4V1 PFKL PGAM1 PGD PHACTR1 PHACTR2 PHF19 PHIP PHTF2 PHYKPL PID1 PIEZO1 PIK3AP1 PIK3CG PIK3IP1 PIK3R1 PILRA PIM1 PIP4K2A PITPNM1 PKIG PKM PKN1 PLAAT4 PLAC8 PLAGL2 PLBD1 PLD3 PLD4 PLEKHA1 PLEKHA2 PLEKHF2 PLEKHG1 PLEKHO2 PLK3 PLPP5 PLSCR1 PLXDC2 PLXNB2 PLXNC1 PMVK PNN PNOC PNPLA6 PNPT1 POLD4 POLR1H POLR2J3 POLR3GL POU2AF1 POU2F2 PPARGC1B PPBP PPDPF PPM1A PPM1F PPM1K PPM1L PPM1N PPP1CA PPP1R14B PPP1R15A PPP1R17 PPP1R2 PPP2R5C PPP4R3A PRAM1 PRDM1 PRDM11 PRDX2 PRELID1 PRF1 PRKACA PRKACB PRKAR2B PRKCA PRKCB PRKCH PRMT2IP PRNP PRR5L PRRC2B PRSS23 PSIP1 PSMA4 PSMB9 PSMC4 PSME2 PSTPIP2 PTCRA PTGES3 PTGS1 PTGS2 PTK2B PTP4A2 PTP4A3 PTPN1 PTPN11 PTPN18 PTPN22 PTPN4 PTPN6 PTPN7 PTPRJ PURA PWWP2B PYHIN1 QPCT QRSL1 RAB10 RAB24 RAB27A RAB27B RAB29 RAB30 RAB31 RABEP1 RABGAP1L RAC2 RALB RALGPS2 RAP1B RAP1GAP2 RAP2A RAP2B RAP2C RAPGEF1 RAPGEF6 RARA RASAL3 RASGEF1B RASGRP1 RASGRP2 RASGRP3 RASSF5 RBBP7 RBBP8 RBL2 RBM25 RBM47 RBMX RBP7 RBX1 RCAN3 RCN2 RDH11 RECQL REL RELT REST RETN RFC1 RFLNB RGS10 RGS12 RGS18 RGS19 RGS2 RGS21 RHOB RHOC RHOF RHOG RHOH RIC3 RIF1 RIGI RIOK3 RNASE2 RNASE6 RNASEH2B RNASET2 RNF125 RNF141 RNF144B RNF149 RNF19A RNF213 RNF24 RNGTT RNH1 RNPEPL1 RORA RPA2 RPL22L1 RPRD2 RPS19 RPS26 RPS27L RPS4Y1 RPS5 RPS6KA1 RPS6KA3 RPS6KA4 RPSA RRAS RRAS2 RRP1B RSAD2 RSU1 RTN3 RUFY1 RUNX3 RXRA RYBP S100A12 S100A8 S100A9 S1PR1 S1PR3 S1PR4 S1PR5 SAMD3 SAMD4A SAMD9 SAMD9L SAMHD1 SARAF SAT1 SATB1 SAV1 SCAPER SCARB2 SCIMP SCLT1 SCML4 SCO2 SCPEP1 SCRN1 SEC11C SEC14L1 SEC62 SECTM1 SEL1L3 SELENOM SELENOW SELL SELPLG SEMA4D SEPTIN1 SEPTIN11 SEPTIN6 SEPTIN7 SEPTIN9 SERINC5 SERPINA1 SERPINB1 SERPINB10 SERPINB11 SERPINB2 SERPINB8 SERPINB9 SESN3 SETBP1 SFI1 SFMBT2 SFT2D2 SFXN1 SGK1 SGK3 SGPP1 SH2B2 SH2B3 SH2D1A SH2D1B SH2D3C SH3BP1 SH3BP2 SH3BP5 SH3RF1 SIDT2 SIGIRR SIGLEC1 SIGLEC10 SIN3A SIRAL2 SIRPA SIT1 SKAP1 SKAP2 SLAMF6 SLAMF7 SLC16A7 SLC1A5 SLC2A3 SLC2A6 SLC35E2B SLC35F6 SLC38A1 SLC38A11 SLC40A1 SLC44A2 SLC66A3 SLC71A2 SLC7A7 SLC8A1 SLCO4C1 SLFN12L SLFN5 SMAD7 SMARCC1 SMC6 SMIM14 SNAPC3 SNN SNRNP70 SNRPN SNX18 SNX22 SNX29 SNX5 SOD1 SORL1 SORT1 SOX4 SP1 SP110 SP140 SP140L SPARC SPATA13 SPI1 SPIB SPN SPOCK2 SPON2 SPRED1 SPTAN1 SPTBN1 SQOR SRSF8 SSBP3 SSBP4 SSH2 SSPN SSR1 ST3GAL1 ST3GAL5 ST6GAL1 STAP1 STAT1 STAT2 STAT4 STEAP4 STIM2 STK10 STK17A STK32C STK4 STK40 STMN3 STN1 STOM STRBP STX16 STX17 STX7 STXBP2 SULT1A1 SUN2 SVIL SVIP SWAP70 SYNE1 SYNE2 SYNGR2 SYNRG SYPL1 SYTL1 SYTL2 TACC1 TADA3 TAGLN TAGLN2 TATDN3 TBC1D1 TBC1D10A TBC1D10C TBC1D8 TBL1XR1 TBX21 TBXAS1 TC2N TCF4 TCF7 TCF7L2 TCIRG1 TCL1A TCOF1 TENT5A TENT5C TERF2IP TES TESC TESPA1 TET3 TFEC TFRC TGFBI TGFBR3 THBS1 THEM4 THEMIS THUMPD1 TIGIT TIMP1 TLE5 TLR10 TLR2 TMBIM1 TMC6 TMC8 TMEM106B TMEM123 TMEM134 TMEM156 TMEM170B TMEM176B TMEM238 TMEM40 TMEM63A TMEM87B TMEM9B TMOD2 TMPO TMT1A TNFAIP3 TNFAIP8 TNFRSF13C TNFRSF1B TNFRSF25 TNFRSF4 TNFRSF8 TNFSF10 TNFSF13B TNIK TNRC6B TNRC6C TNS3 TOB2 TP53 TPCN1 TPD52 TPM1 TPM4 TPMT TPPP3 TRA2B TRABD2A TRAF3IP3 TRAF5 TRAT1 TREM1 TREML1 TRIM14 TRIM22 TRIM44 TRIM56 TRIM58 TRIM59 TRIM69 TRIM8 TRPS1 TSC22D1 TSC22D3 TSEN54 TSPAN13 TSPAN14 TSPAN18 TSPAN3 TSPAN32 TST TSTD1 TTC14 TTC3 TTC39C TTYH3 TUBA1B TUBA1C TUBA4A TUBB TUBB1 TUT4 TUT7 UBALD2 UBASH3B UBE2E3 UBE2J1 UBE2L6 UBXN11 UBXN7 UCP2 UHMK1 ULK2 UNC119 UNC93B1 UPF3A URI1 USF2 USP28 USP47 USP9Y UTRN UTY VAMP2 VAMP5 VAMP8 VASH1 VASP VAV1 VCAN VCL VEGFB VMA22 VMO1 VNN2 VPREB3 VPS13A VPS29 VPS35 VPS53 VSTM1 WARS1 WARS2 WASF2 WDR1 WDR11 WNK1 WSB1 WWP1 XAF1 XCL2 XIAP YBX3 YIF1A YIPF4 YPEL2 YWHAH YWHAQ ZAP70 ZBTB16 ZBTB20 ZBTB25 ZBTB35 ZBTB38 ZBTB4 ZBTB44 ZBTB7A ZC3HAV1 ZCCHC24 ZCCHC7 ZDHHC2 ZEB2 ZFAND1 ZFHX3 ZFP36 ZFR ZMIZ1 ZNF101 ZNF217 ZNF292 ZNF431 ZNF638 ZNF703 ZNF706 ZNF721 ZNF83 ZNF91 ZYG11B

Column: 40164_2023_402_MOESM7_ESM.csv--gene
Genes (1466): AAK1 ABCC3 ABHD17A ABHD3 ABHD5 ABI1 ABI3 ABLIM1 ABRACL ACAA1 ACAP1 ACOX1 ACRBP ACSL6 ACTN1 ACTR3 ACTR6 ADA ADA2 ADAM15 ADAM17 ADAM28 ADAP2 ADAR ADCY7 ADD3 ADGRE1 ADGRE2 ADGRE5 ADGRG1 ADISSP ADK ADSS2 AFF3 AGFG1 AGL AGPAT3 AGTPBP1 AIF1 AKAP11 AKAP19 AKNA ALDH16A1 ALDH3B1 ALOX5AP AMD1 AMPD2 ANAPC5 ANK3 ANKH ANKLE2 ANKRD12 ANKRD13D ANKRD28 ANKRD36C ANXA1 ANXA2R ANXA4 ANXA6 AP1M1 AP2A1 AP3M2 AP5B1 APAF1 APC APH1B APMAP APOBEC3A APOBEC3C APOBEC3G APOL6 APPL1 AQP3 ARAP1 ARAP2 ARGLU1 ARHGAP1 ARHGAP15 ARHGAP18 ARHGAP24 ARHGAP27 ARHGAP30 ARHGAP5 ARHGEF1 ARHGEF18 ARHGEF3 ARID1B ARID4B ARID5B ARL4C ARL6IP1 ARL6IP5 ARPC5L ARPIN ARRB1 ARRDC3 ASAH1 ATAD1 ATF5 ATF7IP2 ATG3 ATM ATOSA ATOSB ATP1A1 ATP1B3 ATP2A3 ATP2B1 ATP2B4 ATP6V1A ATP8B2 ATRX ATXN7 AVL9 BACH2 BANF1 BANK1 BASP1 BATF3 BAZ2B BBLN BCAP31 BCAS4 BCL11A BCL11B BCL2 BCL2A1 BCL7A BCL9L BEX3 BICD2 BID BIN1 BIN2 BIRC3 BLK BLNK BLOC1S2 BLVRA BMP2K BRD10 BRI3BP BST1 BTK BTLA BTN3A2 BUB3 C11orf21 C12orf57 C12orf75 C16orf54 C1orf162 C1orf21 C1orf56 C2CD5 C3AR1 C5AR1 C5AR2 C9orf78 CACUL1 CACYBP CALHM2 CALHM6 CALM1 CALM3 CALML4 CALR CAMK1 CAMK2D CAMK4 CAPG CASK CASP3 CASP5 CASP8AP2 CAT CAVIN2 CBL CBLB CBX7 CCDC107 CCDC12 CCDC167 CCDC32 CCDC50 CCDC66 CCDC88A CCDC88B CCDC88C CCDC91 CCL3 CCL3L1 CCL4 CCL4L2 CCL5 CCND2 CCND3 CCNY CCR1 CCR2 CCR6 CCR7 CCSER2 CCT5 CD14 CD151 CD160 CD163 CD19 CD2 CD22 CD226 CD24 CD247 CD27 CD28 CD300A CD300LF CD320 CD36 CD37 CD3D CD3E CD3G CD4 CD40 CD40LG CD47 CD5 CD52 CD59 CD6 CD68 CD69 CD7 CD72 CD74 CD79A CD79B CD81 CD83 CD84 CD8A CD8B CD9 CD96 CD99 CDA CDC14A CDC25B CDC42SE2 CDCA7L CDH23 CDK13 CDK2AP1 CDK6 CDKN1A CDKN1C CEACAM3 CEBPA CEBPB CEP57 CEP78 CEPT1 CERK CERS2 CES1 CFAP97 CFD CHCHD10 CHD3 CHD7 CHST12 CHST15 CHST2 CIITA CIRBP CITED4 CKAP4 CKB CKS1B CLEC10A CLEC2B CLEC2D CLEC4F CLEC5A CLIC3 CLU CMC1 CMIP CMPK1 CMPK2 CMTM5 CMTM6 CNDP2 CNIH4 CNOT6L CNR2 CNST CNTRL COBLL1 COL19A1 CORO1B COTL1 COX17 COX6C COXFA4 CPEB4 CPVL CR1 CREB5 CRIP1 CRISPLD2 CRTAP CSF1R CSF3R CSK CSNK1G2 CST7 CSTA CSTB CTBP2 CTDSP2 CTSA CTSC CTSD CTSL CTSW CX3CR1 CXCL16 CXCL8 CXCR4 CXXC5 CYB561A3 CYFIP1 CYFIP2 CYLD CYP1B1 CYP51A1 CYRIA CYTH4 CYTIP DAB2 DAXX DCAF10 DDIT4 DDX24 DDX39B DDX3X DDX3Y DDX6 DDX60 DDX60L DEDD2 DENND2D DENND5A DGAT1 DGKA DGKD DICER1 DIS3 DNAJC10 DOCK2 DOCK5 DOK2 DR1 DRAP1 DSTN DTX3L DUSP2 DUSP3 DUSP5 DUSP6 DUSP7 DYNC1H1 DYNLL2 DYRK2 DYSF EAF2 EBF1 EEIG1 EGR1 EGR2 EHBP1L1 EIF1AY EIF2AK1 EIF2AK2 EIF2D EIF4E3 ELK4 EMB EML4 ENDOD1 ENKUR ENTPD1 EOMES EP300 EPB41 EPB41L3 EPC1 EPS8 EPSTI1 ERAP2 ERGIC1 ERGIC2 ERN1 ESRRA ETNK1 ETS1 EVI2A EVL EXOC5 EZR F13A1 F2R F5 FAM107B FAM110A FAM117A FAM117B FAM217B FAM32A FAM89B FAM91A1 FAR1 FBP1 FBXL5 FCER1G FCER2 FCGR2B FCGR3A FCHSD2 FCMR FCRL1 FCRL2 FCRL5 FCRL6 FCRLA FERMT3 FGD2 FGFBP2 FHL1 FKBP11 FLT3LG FMNL2 FNIP2 FOSB FOSL2 FOXO1 FOXP1 FPR1 FPR2 FYN FZD1 G0S2 G3BP1 GALT GASK1B GATA3 GBP1 GBP2 GBP4 GBP5 GCA GCC2 GCH1 GCLM GDI2 GGA2 GIMAP2 GIMAP5 GIMAP6 GIMAP7 GLS GNA13 GNB4 GNB5 GNG11 GNG2 GNG7 GNL3 GNL3L GNLY GOLGA4 GOLGA8A GOLGA8B GON4L GP1BB GP9 GPAT3 GPBAR1 GPR155 GPR171 GPR174 GPR183 GPR65 GPRIN3 GRAP2 GRK3 GRK6 GTF3A GUCD1 GYPC GZMA GZMB GZMH GZMK GZMM H1-3 H1-4 H2AC6 H4C3 HACD4 HAGH HBEGF HCK HCST HDAC1 HDAC5 HDAC7 HEBP2 HECA HEG1 HELB HELZ2 HERC5 HES4 HEXB HHEX HINT1 HIPK2 HIVEP2 HK1 HK3 HLA-DMA HLA-DMB HLA-DOA HLA-DOB HLA-DPA1 HLA-DPB1 HLA-DQA1 HLA-DQB1 HLA-DRA HLA-DRB1 HLA-DRB5 HMGB2 HMGN1 HMOX1 HNRNPA1 HNRNPH1 HNRNPUL1 HOPX HP HRH2 HSP90AB1 HSPA8 HSPB1 HSPE1 HSPH1 HVCN1 HYCC1 ICAM2 ICAM4 ID2 IDH1 IDH2 IER3 IER5 IFI16 IFI30 IFI35 IFI44 IFI44L IFI6 IFIH1 IFIT1 IFIT2 IFIT3 IFITM1 IFITM2 IFITM3 IFNAR2 IGFLR1 IGSF6 IKZF1 IKZF3 IL10RB IL13RA1 IL17RA IL1B IL21R IL27RA IL2RB IL2RG IL32 IL4R IL6ST IL7R INPP4B INSIG1 IPCEF1 IPO7 IRAG2 IRF2BP2 IRF7 IRS2 ISG15 ISG20 ISG20L2 ITGA2B ITGA4 ITGA6 ITGAL ITGAM ITGAX ITGB1 ITGB3 ITGB7 ITK ITM2A ITPR1 ITPRIPL2 ITSN2 IVNS1ABP JCHAIN JPT1 JUN KANSL1 KAT6B KBTBD11 KCNK6 KCTD12 KDM1B KDM2B KDM5D KHSRP KIAA0040 KIF2A KLF11 KLF12 KLF2 KLF3 KLF4 KLHL42 KLRB1 KLRD1 KLRG1 KLRK1 KMT2A KPNA5 KRAS KRT10 L1TD1 LAIR2 LAP3 LAT LBH LBR LCK LCP2 LDHB LDLRAP1 LEF1 LEPROTL1 LFNG LGALS2 LGALS9 LILRA1 LILRA5 LILRB1 LILRB2 LILRB4 LIMD1 LIME1 LIMS1 LIPA LITAF LMAN1 LMNA LMNB1 LMO2 LNPEP LPCAT1 LPCAT2 LPIN2 LPP LRBA LRP1 LRRC25 LRRC58 LRRK2 LSM6 LSP1 LST1 LTB LTB4R LY6E LY9 LYAR LYL1 LYN LYPD2 LYST M6PR MACF1 MAF MAFB MAL MAML2 MAN1A2 MAP2K3 MAP2K6 MAP3K3 MAP3K5 MAP3K7CL MAP3K8 MAPK14 MAPKAPK2 MAPKAPK3 MAPKAPK5 MAPRE2 MARCHF1 MARCHF2 MARCHF9 MARCKS MARCKSL1 MARCO MAST3 MAST4 MATK MAX MBD2 MBD4 MBP MCEMP1 MCUR1 MDFIC MDM4 ME2 MEF2C MEGF9 METRNL METTL9 MFHAS1 MFSD1 MFSD12 MGAT4A MGLL MGST1 MICAL1 MICAL2 MICAL3 MICOS13 MIDN MIF MKLN1 MLLT3 MLLT6 MMD MMGT1 MOB1A MOSPD2 MPC1 MPHOSPH9 MPIG6B MPRIP MRFAP1L1 MRPS33 MRPS35 MS4A1 MS4A4A MS4A7 MSI2 MSR1 MSRB1 MT-ATP8 MT-ND6 MT2A MTARC1 MTHFD2 MTHFR MTHFS MTPN MTRFR MTSS1 MTURN MVP MX1 MX2 MXD1 MXD4 MYBL1 MYC MYD88 MYH9 MYL12A MYL9 MYO1G MYO9B MYOF MZB1 MZT2A NAAA NAGA NAIP NAMPT NAP1L1 NAP1L4 NBPF14 NCF1 NCK2 NCOA4 NCOR2 NECAP2 NEDD9 NEURL1 NEXN NFATC1 NFATC2 NFE2 NFIA NFIC NFKBIZ NHERF1 NIBAN3 NINJ1 NKG7 NKTR NLRC3 NLRC5 NLRP12 NME1 NOC2L NOP53 NOP58 NOSIP NPC2 NPM1 NR2C2 NR4A1 NRGN NSD3 NSL1 NSMF NT5DC1 NUB1 NUCB2 NUCKS1 OAS1 OAS2 OAS3 OASL OAZ2 OCIAD2 ODC1 ODF2L OFD1 OGA OGDH OGFRL1 OPTN ORAI2 OSBPL10 OTULINL OXNAD1 OXR1 OXSR1 P2RX1 P2RX5 P2RY10 P2RY8 PABPC4 PADI4 PAFAH1B2 PAG1 PALM2AKAP2 PAPSS2 PARP1 PARP14 PARP15 PARP8 PARP9 PATJ PATL2 PAWR PAX5 PAXX PBXIP1 PCDH9 PCGF5 PCNX1 PCSK7 PDCD4 PDCD6IP PDCL3 PDE4D PDE7A PDIA6 PDK4 PDLIM1 PDLIM5 PDS5B PEA15 PEBP1 PECAM1 PEX26 PF4 PF4V1 PFKL PGAM1 PGD PHACTR1 PHACTR2 PHF19 PHIP PHTF2 PHYKPL PID1 PIEZO1 PIK3AP1 PIK3CG PIK3IP1 PIK3R1 PILRA PIM1 PIP4K2A PITPNM1 PKIG PKM PKN1 PLAAT4 PLAC8 PLAGL2 PLBD1 PLD3 PLD4 PLEKHA1 PLEKHA2 PLEKHF2 PLEKHG1 PLEKHO2 PLK3 PLPP5 PLSCR1 PLXDC2 PLXNB2 PLXNC1 PMVK PNN PNOC PNPLA6 PNPT1 POLD4 POLR1H POLR2J3 POLR3GL POU2AF1 POU2F2 PPARGC1B PPBP PPDPF PPM1A PPM1F PPM1K PPM1L PPM1N PPP1CA PPP1R14B PPP1R15A PPP1R17 PPP1R2 PPP2R5C PPP4R3A PRAM1 PRDM1 PRDX2 PRELID1 PRF1 PRKACA PRKACB PRKAR2B PRKCA PRKCB PRKCH PRMT2IP PRNP PRR5L PRRC2B PRSS23 PSIP1 PSMA4 PSMB9 PSMC4 PSME2 PSTPIP2 PTCRA PTGES3 PTGS1 PTGS2 PTK2B PTP4A2 PTP4A3 PTPN1 PTPN18 PTPN22 PTPN4 PTPN6 PTPN7 PTPRJ PURA PWWP2B PYHIN1 QPCT QRSL1 RAB10 RAB24 RAB27A RAB27B RAB29 RAB30 RAB31 RABEP1 RABGAP1L RAC2 RALB RALGPS2 RAP1B RAP1GAP2 RAP2A RAP2B RAP2C RAPGEF1 RAPGEF6 RARA RASAL3 RASGEF1B RASGRP1 RASGRP2 RASGRP3 RASSF5 RBBP7 RBBP8 RBL2 RBM25 RBM47 RBMX RBP7 RBX1 RCAN3 RCN2 RDH11 RECQL REL RELT REST RETN RFC1 RFLNB RGS10 RGS12 RGS18 RGS19 RGS2 RHOB RHOC RHOF RHOG RHOH RIC3 RIF1 RIGI RIOK3 RNASE2 RNASE6 RNASEH2B RNASET2 RNF125 RNF141 RNF144B RNF149 RNF19A RNF213 RNF24 RNGTT RNH1 RNPEPL1 RORA RPA2 RPL22L1 RPRD2 RPS19 RPS26 RPS27L RPS4Y1 RPS5 RPS6KA1 RPS6KA3 RPS6KA4 RPSA RRAS RRP1B RSAD2 RSU1 RTN3 RUFY1 RUNX3 RXRA RYBP S100A12 S100A8 S100A9 S1PR1 S1PR3 S1PR4 S1PR5 SAMD3 SAMD4A SAMD9 SAMD9L SAMHD1 SARAF SAT1 SATB1 SAV1 SCAPER SCARB2 SCIMP SCLT1 SCML4 SCO2 SCPEP1 SCRN1 SEC11C SEC14L1 SEC62 SECTM1 SEL1L3 SELENOM SELENOW SELL SELPLG SEMA4D SEPTIN1 SEPTIN6 SEPTIN7 SEPTIN9 SERINC5 SERPINA1 SERPINB1 SERPINB10 SERPINB2 SERPINB8 SERPINB9 SESN3 SETBP1 SFI1 SFMBT2 SFT2D2 SFXN1 SGK1 SGK3 SGPP1 SH2B2 SH2B3 SH2D1A SH2D1B SH2D3C SH3BP1 SH3BP2 SH3BP5 SH3RF1 SIDT2 SIGIRR SIGLEC1 SIGLEC10 SIN3A SIRAL2 SIRPA SIT1 SKAP1 SKAP2 SLAMF6 SLAMF7 SLC16A7 SLC1A5 SLC2A3 SLC2A6 SLC35E2B SLC35F6 SLC38A1 SLC40A1 SLC44A2 SLC66A3 SLC71A2 SLC7A7 SLC8A1 SLCO4C1 SLFN12L SLFN5 SMAD7 SMARCC1 SMC6 SMIM14 SNAPC3 SNN SNRNP70 SNRPN SNX18 SNX22 SNX29 SNX5 SOD1 SORL1 SORT1 SOX4 SP1 SP110 SP140 SP140L SPARC SPATA13 SPI1 SPIB SPN SPOCK2 SPON2 SPRED1 SPTAN1 SPTBN1 SQOR SRSF8 SSBP3 SSBP4 SSH2 SSR1 ST3GAL1 ST3GAL5 ST6GAL1 STAP1 STAT1 STAT2 STAT4 STEAP4 STIM2 STK10 STK17A STK32C STK4 STK40 STMN3 STN1 STOM STRBP STX16 STX17 STX7 STXBP2 SULT1A1 SUN2 SVIL SVIP SWAP70 SYNE1 SYNE2 SYNGR2 SYNRG SYPL1 SYTL1 SYTL2 TACC1 TADA3 TAGLN TAGLN2 TATDN3 TBC1D1 TBC1D10A TBC1D10C TBC1D8 TBL1XR1 TBX21 TBXAS1 TC2N TCF4 TCF7 TCF7L2 TCIRG1 TCL1A TCOF1 TENT5A TENT5C TERF2IP TES TESC TESPA1 TET3 TFEC TGFBI TGFBR3 THBS1 THEM4 THEMIS THUMPD1 TIGIT TIMP1 TLE5 TLR10 TLR2 TMBIM1 TMC6 TMC8 TMEM106B TMEM123 TMEM134 TMEM156 TMEM170B TMEM176B TMEM238 TMEM40 TMEM63A TMEM87B TMEM9B TMOD2 TMPO TMT1A TNFAIP3 TNFAIP8 TNFRSF13C TNFRSF1B TNFRSF25 TNFRSF4 TNFRSF8 TNFSF10 TNFSF13B TNIK TNRC6B TNRC6C TNS3 TOB2 TP53 TPCN1 TPD52 TPM1 TPM4 TPMT TPPP3 TRA2B TRABD2A TRAF3IP3 TRAF5 TRAT1 TREM1 TREML1 TRIM14 TRIM22 TRIM44 TRIM56 TRIM58 TRIM59 TRIM69 TRIM8 TRPS1 TSC22D1 TSC22D3 TSEN54 TSPAN13 TSPAN14 TSPAN18 TSPAN3 TSPAN32 TST TSTD1 TTC14 TTC3 TTC39C TTYH3 TUBA1B TUBA1C TUBA4A TUBB TUBB1 TUT4 TUT7 UBALD2 UBASH3B UBE2E3 UBE2J1 UBE2L6 UBXN11 UBXN7 UCP2 UHMK1 ULK2 UNC119 UNC93B1 UPF3A URI1 USF2 USP28 USP47 USP9Y UTRN UTY VAMP2 VAMP5 VAMP8 VASH1 VASP VAV1 VCAN VCL VEGFB VMA22 VMO1 VNN2 VPREB3 VPS13A VPS29 VPS35 VPS53 VSTM1 WARS1 WASF2 WDR1 WDR11 WNK1 WSB1 WWP1 XAF1 XCL2 XIAP YBX3 YIF1A YIPF4 YPEL2 YWHAH YWHAQ ZAP70 ZBTB16 ZBTB20 ZBTB25 ZBTB35 ZBTB38 ZBTB4 ZBTB44 ZBTB7A ZC3HAV1 ZCCHC24 ZCCHC7 ZDHHC2 ZEB2 ZFAND1 ZFHX3 ZFP36 ZFR ZMIZ1 ZNF101 ZNF217 ZNF292 ZNF431 ZNF638 ZNF703 ZNF706 ZNF721 ZNF83 ZNF91 ZYG11B

Column: 40164_2023_402_MOESM6_ESM.csv--Unnamed_0; 40164_2023_402_MOESM6_ESM.csv--gene
Caption: 5B. All the marker genes of these seven clusters are demonstrated in Additional file **6**  Additional file 6: Table S6. All the marker genes of the 7 clusters in neutrophils
Genes (219): ABCA13 ACSL1 ACTB ACTG1 ADSS2 AIF1 ALOX5AP ANXA1 ANXA3 ARG1 ARPC5 ATP5F1E ATP5MF ATP5PD BLOC1S1 BPI BTF3 CALM1 CAMP CAP1 CD177 CD24 CD63 CDA CEACAM1 CEACAM8 CFD CKAP4 CLC CLEC2B COX4I1 COX6C COX7A2L COX7C COXFA4 CPNE3 CRISP3 CSTA CTSD CYBA CYBB CYP4F3 CYSTM1 DEFA3 DUSP1 DYNLL1 EEF1A1 EIF3E EMB ENY2 FCN1 FOS FTH1 GAPDH GSTP1 H1-10 H3-3B HCST HINT1 HMGB2 HMGN1 HMGN2 HP IFIT1 IFIT2 IFIT3 IFITM2 IFITM3 ISG15 ISG20 ITGAM ITGB2 ITM2B JAML LBR LCN2 LDHA LGALS1 LGALS3 LRRK2 LTA4H LTF LYZ MCEMP1 METTL9 MME MMP8 MMP9 MRPL51 MT-CO1 MT-CO2 MT-CO3 MT-ND2 MT-ND3 MTDH MX1 MYL12A MYL6 NAMPT NCF1 NDUFA1 NDUFA13 NIBAN1 NKG7 OLFM4 OLR1 ORM1 PADI4 PFN1 PGD PGLYRP1 PLAC8 PLBD1 PLSCR1 PROK2 PSMB9 PTMA RAB27A RACK1 RBP7 RESF1 RETN RFLNB RGL4 RGS2 RNF213 RPL10 RPL11 RPL12 RPL13 RPL14 RPL15 RPL17 RPL18 RPL18A RPL19 RPL21 RPL22 RPL23 RPL24 RPL26 RPL27 RPL28 RPL29 RPL30 RPL31 RPL32 RPL34 RPL35 RPL35A RPL36 RPL36A RPL37 RPL37A RPL39 RPL5 RPL6 RPL7 RPL7A RPL8 RPL9 RPLP1 RPLP2 RPS10 RPS12 RPS13 RPS14 RPS15 RPS15A RPS17 RPS18 RPS20 RPS21 RPS23 RPS24 RPS25 RPS26 RPS27 RPS27A RPS28 RPS29 RPS3 RPS3A RPS4X RPS6 RPS7 RPS8 S100A12 S100A4 S100A6 S100A8 S100A9 S100P SAT1 SERF2 SERPINB10 SH3BGRL3 SLC2A3 SLPI SMCHD1 SOD2 STOM SYNE1 TCN1 TFF3 TMEM160 TNFAIP8 TOMM7 TPT1 TSC22D3 TSPO TXN TXNIP UGCG UQCR10 UQCRH VIM YWHAB ZFP36L1
